Source: Rummagene, which extracts columns of genes from supplementary tables. Genes are given as human symbols even where the study used another organism, and not in the table's order.

Genes (7): USE1, UBA7, DIO3, MAB21L3, CENPX, ACKR2, DIO2
Column: nihms-1607947.nxml--Primer_ID
Caption: primers and an adapter-specific primer was performed. All DIPS-PCR primer sequences are listed in **Table 2**  DIPS-PCR primer sequences and product size given episomal virus input. Nested PCR reverse adapter primer: 5’-GATGCTGACGACTGATACCGG-3’D1D2D3D4D5D6D7D8D9D10D12

Paper: PMC7497862
